Gene lists read by software from the paper's tables and supplementary files (Rummagene). Names were converted to human gene symbols, whatever the organism studied; row order is not kept.

Genes (14): ALKBH5, CAPRIN1, ELAVL1, EWSR1, FUS, MOV10, PTBP1, PUM2, QKI, SRSF1, TAF15, TIA1, TIAL1, ZC3H7B
Column: 12864_2022_Article_8414.nxml--Protein
Caption: producing an improved average AUROC value of 0.947 on the whole RBP24 dataset (Table **1**)  AUROC values from the evaluation of the final models, together with the RBP24 dataset properties. Models created using ENNGene outperform the state-of-the-art tools on more than half of the experiments in the RBP24 dataset while also improving the average AUROC value on the whole dataset. The AUROC values of the other tools are taken from the original publications. The highest AUROC score reached for the experiment is highlighted in boldDataset infoClip methodAgo1-4Ago2ALKBH5C17ORF85C22ORF28CAPRIN1ELAVL1PAR-CLIP (A)PAR-CLIP (B)PAR-CLIP (C)EWSR1FUShnRNPCIGF2BP1-3MOV10PUM2PTBQKISFRS1TAF15TDP43TIA1TIAL1ZC3H7B

Paper: PMC8973509
